Paper: PMC7403824
Source: Rummagene, which extracts columns of genes from supplementary tables. Genes are given as human symbols even where the study used another organism, and not in the table's order.

Column: CTM2-10-e46-s004.docx-1-Gene
Caption: Supporting information  Click here for additional data file
Genes (7): GAPDH, HRG, HSPA6, MMP2, PTGES, TXK, UBD
